Paper: PMC5729456
Source: Rummagene, which extracts columns of genes from supplementary tables. Genes are given as human symbols even where the study used another organism, and not in the table's order.

Column: 12881_2017_506_MOESM1_ESM.docx-4-Type
Genes (8): CLCN7, LRP5, OSTM1, PLEKHM1, SNX10, TCIRG1, TNFRSF11A, TNFSF11
